Paper: PMC13605030
Source: Rummagene, which extracts columns of genes from supplementary tables. Genes are given as human symbols even where the study used another organism, and not in the table's order.

Column: v1.xml-Table_1-Gene
Genes (16): CUL3, CUL4B, FBXO11, FBXW7, HECW2, HUWE1, IRF2BPL, KCTD13, KLHL15, NEDD4L, RHOBTB2, RING1, TRIP12, UBE3A, UBE3B, UBR5
